Gene lists read by software from the paper's tables and supplementary files (Rummagene). Names were converted to human gene symbols, whatever the organism studied; row order is not kept.

Genes (1433): AAMP, AARS1, AARS2, AATF, ABCB7, ABCE1, ABCF1, ABT1, ACAD9, ACTB, ACTL6A, ACTR10, ACTR2, ADAT3, ADSL, AFG2B, AFG3L2, AGPAT3, AHCY, AIRIM, AKIRIN2, ALAD, ALG1, ALG13, ALG14, ALG2, ALYREF, AMD1, ANAPC1, ANAPC10, ANAPC11, ANAPC2, ANAPC4, ANAPC5, ANKLE2, AP2M1, AP2S1, AQR, ARCN1, ARFRP1, ARGLU1, ARHGAP11A, ARHGAP45, ARID1A, ARIH1, ARL2, ARMC5, ARMC7, ARPC4, ASPHD2, ATIC, ATMIN, ATP1B3, ATP2A2, ATP2B1, ATP5F1A, ATP5F1B, ATP5F1D, ATP5MF, ATP5MG, ATP5PO, ATP6AP1, ATP6AP2, ATP6V0A2, ATP6V0B, ATP6V0C, ATP6V0D1, ATP6V1A, ATP6V1E1, ATP6V1G1, ATR, ATRIP, ATXN7L3, AUP1, AURKAIP1, AURKB, BANF1, BANP, BAP1, BAZ1B, BCAS2, BCL2L2-PABPN1, BCS1L, BIRC5, BMI1, BMS1, BOD1L1, BOP1, BPTF, BRD4, BRF1, BRF2, BTAF1, BUB3, BUD23, BUD31, BYSL, C18orf21, C1QBP, C6orf136, CABIN1, CAD, CAPZB, CARM1, CARS1, CARS2, CBFB, CCAR1, CCDC137, CCDC86, CCM2, CCNA2, CCNB1, CCND3, CCNK, CCT3, CCT4, CCT5, CCT7, CCT8, CDAN1, CDC123, CDC16, CDC20, CDC23, CDC27, CDC42, CDC45, CDC5L, CDC7, CDC73, CDCA5, CDIN1, CDIPT, CDK1, CDK11A, CDK4, CDK6, CDK9, CDS2, CDT1, CEBPA, CEBPZ, CENATAC, CENPC, CENPM, CENPT, CEP192, CERS2, CFAP298, CFL1, CFLAR, CHAF1A, CHCHD1, CHCHD4, CHD4, CHERP, CHMP2A, CHTF8, CIAO1, CIAO2B, CIAPIN1, CITED2, CKAP5, CLNS1A, CLP1, CLUH, CMPK1, CMTR1, CMTR2, CNIH1, CNOT1, CNOT11, CNOT3, COA3, COA6, COA7, COA8, COASY, COG1, COG3, COG6, COG8, COPA, COPB1, COPB2, COPG1, COPS3, COPS4, COPS5, COPS6, COPS8, COQ10B, COQ2, COQ3, COQ4, COX11, COX15, COX17, COX18, COX20, COX4I1, COX5A, COX5B, COX6A1, COX6B1, COX7A2, COX8A, COXFA4, CPOX, CPSF1, CPSF2, CPSF3, CPSF4, CRCP, CREBBP, CRLS1, CRNKL1, CSDE1, CSE1L, CSNK1A1, CSNK2B, CTC1, CTCF, CTDNEP1, CTDP1, CTPS1, CTR9, CXXC1, CYC1, CYCS, DARS2, DAXX, DBR1, DCAF15, DCTN2, DCTN3, DCTN4, DDI2, DDOST, DDTL, DDX10, DDX18, DDX20, DDX21, DDX24, DDX27, DDX28, DDX39B, DDX3X, DDX41, DDX42, DDX46, DDX47, DDX49, DDX5, DDX51, DDX54, DDX55, DDX56, DELE1, DENND11, DEXI, DGCR8, DGKD, DHDDS, DHODH, DHPS, DHX15, DHX33, DHX36, DHX37, DHX8, DHX9, DIMT1, DKC1, DLD, DMAC1, DMAP1, DNAJC17, DNAJC9, DNLZ, DNM2, DNM3, DNMT1, DOHH, DOLK, DOT1L, DPAGT1, DPH1, DPH2, DPH3, DR1, DRAP1, DROSHA, DTL, DTYMK, DYNC1H1, DYNC1I2, DYNLRB1, EBNA1BP2, ECD, ECSIT, EDC4, EEF1E1, EEF2, EEFSEC, EFNA3, EIF1, EIF1AD, EIF1AX, EIF2B1, EIF2B2, EIF2B3, EIF2B4, EIF2B5, EIF2S1, EIF2S3, EIF3A, EIF3B, EIF3CL, EIF3D, EIF3F, EIF3G, EIF3H, EIF3I, EIF3J, EIF3K, EIF4A1, EIF4A3, EIF4E, EIF4E2, EIF4G1, EIF5, EIF5A, EIF6, ELAC2, ELL, ELOB, ELOF1, ELP1, ELP5, ELP6, EMC3, EMC7, ENO1, ENY2, EP400, EPC1, EPRS1, ERAL1, ERCC2, ERCC3, ERCC4, ERCC6L, ERH, ESPL1, ESS2, EXOC8, EXOSC2, EXOSC3, EXOSC4, EXOSC6, EXOSC8, EXTL3, FAAP100, FANCA, FANCD2, FANCF, FANCI, FANCL, FARS2, FARSA, FASN, FASTKD4, FASTKD5, FAU, FBL, FBXO5, FBXO7, FCGR1A, FDFT1, FDPS, FDX1, FDX2, FDXR, FECH, FIS1, FLI1, FNBP4, FNTA, FNTB, FOXK1, FPGS, FTSJ3, GABPA, GABPB1, GAK, GAPDH, GART, GATAD2B, GATB, GATC, GCLC, GEMIN4, GEMIN7, GEMIN8, GET3, GET4, GFER, GFI1, GGPS1, GIGYF2, GINS1, GINS2, GINS3, GINS4, GLRX3, GMPPB, GMPS, GNB1L, GNB2, GNG5, GNL2, GNL3, GPHRA, GPHRB, GPKOW, GPN2, GPX4, GRSF1, GRWD1, GSPT1, GTF2A2, GTF2E2, GTF2H3, GTF2IRD2B, GTF3C1, GTF3C2, GTF3C4, GTF3C5, GTPBP3, GTPBP4, GTPBP8, GUK1, H2AC11, H2AC14, H2AC16, H2AC17, H2AC18, H2AC20, H2AC6, H2AZ1, H2BC11, H2BC5, H2BC9, H3C13, H3C14, H3C15, H4C12, H4C14, H4C9, HARS1, HAUS1, HAUS7, HCFC1, HDAC3, HEATR1, HEATR5B, HELZ, HGS, HIGD2A, HINFP, HIRA, HJURP, HMBS, HNRNPA1, HNRNPH1, HNRNPK, HNRNPL, HNRNPU, HOXA10, HOXA11, HOXA13, HS6ST1, HSF1, HSPA9, HSPD1, HTATSF1, HUWE1, HYOU1, HYPK, IARS1, IARS2, IFITM3, IGBP1, IK, ILF2, ILF3, IMP3, IMP4, IMPDH2, ING3, INO80, INTS11, INTS3, INTS5, INTS6, INTS8, IPO11, IPO7, IREB2, IRF2BP2, IRF8, ISCA2, ISCU, ISG20L2, ITPK1, JTB, KANSL1, KANSL2, KANSL3, KARS1, KAT2A, KAT8, KATNB1, KDM5C, KDSR, KEAP1, KIAA2013, KIF11, KIF18B, KIF23, KIF4A, KIN, KPNA2, KPNB1, KRAS, KRR1, LAMTOR2, LAMTOR4, LARS1, LARS2, LAS1L, LCMT1, LDLR, LETM1, LIAS, LIG1, LIG3, LIN37, LONP1, LPCAT1, LRPPRC, LRR1, LSG1, LSM10, LSM11, LSM4, LSM7, LTO1, LUC7L3, LY6E, LYRM4, MAD2L1, MAD2L2, MAEA, MAF1, MAK16, MARS2, MAT2A, MAX, MBD6, MBNL1, MCAT, MCL1, MCM2, MCM3, MCM3AP, MCM4, MCM5, MCM6, MCM7, MCMBP, MDH2, MDM2, MDM4, MDN1, MED11, MED12, MED14, MED16, MED17, MED18, MED20, MED21, MED22, MED23, MED24, MED25, MED27, MED28, MED30, MED4, MED9, MEF2D, MEN1, MEPCE, METTL16, METTL17, MFAP1, MFN2, MICU1, MIOS, MIPEP, MKLN1, MLLT6, MLST8, MNT, MOCS3, MRGBP, MRM2, MRM3, MRPL10, MRPL11, MRPL14, MRPL15, MRPL17, MRPL19, MRPL21, MRPL23, MRPL24, MRPL27, MRPL28, MRPL32, MRPL34, MRPL37, MRPL38, MRPL39, MRPL4, MRPL40, MRPL41, MRPL43, MRPL44, MRPL45, MRPL46, MRPL47, MRPL48, MRPL49, MRPL51, MRPL52, MRPL53, MRPL55, MRPL57, MRPL58, MRPL9, MRPS11, MRPS12, MRPS14, MRPS16, MRPS18A, MRPS18B, MRPS18C, MRPS21, MRPS22, MRPS23, MRPS25, MRPS26, MRPS27, MRPS28, MRPS30, MRPS34, MRPS35, MRPS5, MRPS6, MRRF, MRTO4, MSL1, MSTO1, MT1E, MTA2, MTBP, MTERF4, MTF1, MTFMT, MTG1, MTG2, MTHFD1, MTIF2, MTO1, MTOR, MTPAP, MVD, MVK, MYB, MYBBP1A, MYC, NAA10, NAA15, NAA20, NAA25, NAA50, NANS, NARS1, NASP, NAT10, NCAPD3, NCAPG, NCAPG2, NCAPH, NCAPH2, NCBP2, NDC1, NDOR1, NDUFA1, NDUFA11, NDUFA13, NDUFA2, NDUFA3, NDUFA6, NDUFA8, NDUFA9, NDUFAB1, NDUFAF3, NDUFAF5, NDUFAF7, NDUFAF8, NDUFB1, NDUFB10, NDUFB11, NDUFB2, NDUFB3, NDUFB4, NDUFB5, NDUFB7, NDUFB9, NDUFC2, NDUFS1, NDUFS2, NDUFS5, NDUFS7, NDUFS8, NDUFV1, NEDD8, NELFA, NELFB, NELFCD, NFRKB, NFS1, NGRN, NHLRC2, NHP2, NIFK, NIP7, NKAP, NLE1, NMD3, NME6, NOA1, NOB1, NOC2L, NOC4L, NOL6, NOL7, NOL8, NOL9, NOM1, NOP16, NOP2, NOP56, NOP58, NOP9, NPLOC4, NPM1, NR2C2, NRAS, NRBP1, NRDE2, NSA2, NSF, NSL1, NSUN2, NUBP1, NUBP2, NUCLEOLIN, NUDC, NUDCD3, NUDT21, NUFIP1, NUP133, NUP155, NUP188, NUP214, NUP85, NUP93, NUS1, NUTF2, NVL, NXF1, OGDH, OGT, OIP5, OPA1, ORC6, OSBP, OSGEP, OXA1L, PABPC1, PABPN1, PAF1, PAK1IP1, PAM16, PAQR4, PARS2, PCBP1, PCBP2, PCF11, PCGF1, PCID2, PCNA, PCYT1A, PDCD11, PDCD2, PDCD7, PDE12, PDE4DIP, PDHB, PDPK1, PDS5B, PDSS1, PDSS2, PELO, PEX1, PFAS, PFDN2, PFDN5, PFDN6, PFKFB4, PFN1, PGAM1, PGD, PGGT1B, PGK1, PGM3, PGS1, PHB1, PHB2, PHF5A, PHIP, PIGC, PIK3C3, PIK3CG, PIK3R5, PISD, PKMYT1, PLK1, PLK4, PLRG1, PMF1, PMPCA, PNKP, PNPT1, POLA2, POLD1, POLD2, POLD3, POLE, POLG2, POLR1B, POLR1C, POLR1E, POLR1F, POLR2A, POLR2B, POLR2C, POLR2E, POLR2F, POLR2G, POLR2H, POLR2I, POLR2L, POLR3A, POLR3B, POLR3C, POLR3H, POLR3K, POLRMT, POM121C, POMP, POP1, POP4, POP5, POP7, PPA2, PPAN, PPAT, PPCS, PPIL1, PPIL2, PPIL4, PPM1D, PPP1R10, PPP1R11, PPP1R2, PPP1R8, PPP2CA, PPP2R1A, PPP2R5E, PPP4C, PPP4R3A, PPRC1, PRC1, PRCC, PREB, PRELID1, PRELID3B, PREX1, PRIM1, PRKAA1, PRKAB1, PRMT1, PRMT5, PRORP, PRPF19, PRPF3, PRPF31, PRPF38A, PRPF38B, PRPF40A, PRPF6, PRPF8, PRR13, PRRC2A, PRUNE1, PSMA3, PSMA4, PSMA6, PSMA7, PSMB1, PSMB2, PSMB3, PSMB4, PSMB6, PSMC2, PSMC3, PSMC4, PSMD1, PSMD11, PSMD12, PSMD13, PSMD2, PSMD3, PSMD4, PSMD6, PSMD8, PSMG2, PSMG3, PSMG4, PTAR1, PTBP1, PTCD3, PTPA, PTPMT1, PTPN11, PTPN23, PTPN7, PUF60, PUS1, PWP2, PYROXD1, RAB10, RAB1B, RAB35, RABGGTA, RABGGTB, RACGAP1, RACK1, RAD21, RAD51B, RAD51C, RAD51D, RAD9A, RAE1, RAF1, RAMAC, RAN, RANBP1, RANBP2, RANBP3, RANGAP1, RAP1B, RBBP4, RBBP8, RBM14, RBM15, RBM17, RBM22, RBM25, RBM39, RBM42, RBM5, RBMX, RCC1L, RCE1, RELA, REST, RFC2, RFC4, RFC5, RFWD3, RHEB, RHOA, RHOBTB2, RHOG, RIMBP3B, RING1, RINT1, RMND1, RMP64, RNF113A, RNF168, RNF20, RNF40, RNF8, RNMT, RNPC3, RNPS1, ROMO1, RPA1, RPA2, RPA3, RPAP1, RPIA, RPL10A, RPL11, RPL13, RPL13A, RPL14, RPL15, RPL18, RPL18A, RPL19, RPL23, RPL27, RPL27A, RPL28, RPL3, RPL30, RPL31, RPL35, RPL35A, RPL36, RPL37A, RPL4, RPL5, RPL6, RPL8, RPLP0, RPLP1, RPLP2, RPN2, RPP21, RPP38, RPS11, RPS12, RPS13, RPS14, RPS15, RPS16, RPS19, RPS2, RPS20, RPS23, RPS24, RPS29, RPS3, RPS4X, RPS5, RPS6, RPS6KA1, RPS7, RPS8, RPS9, RPUSD3, RPUSD4, RRAGA, RRM1, RRM2, RRP1, RRP12, RRP7A, RRP9, RRS1, RSL1D1, RTCB, RTEL1, RUNX2, RUVBL2, SACM1L, SAE1, SAMM50, SAP18, SARS2, SART3, SBDS, SBNO1, SCO2, SDE2, SDHC, SEC13, SEC61A1, SEC63, SEH1L, SETD1A, SETDB1, SF1, SF3A1, SF3A2, SF3A3, SF3B1, SF3B2, SF3B3, SF3B4, SF3B5, SF3B6, SFPQ, SFSWAP, SGF29, SGO1, SHOC2, SIK3, SKA2, SKA3, SKIC8, SKP1, SLC20A1, SLC25A3, SLC25A5, SLC2A5, SLC30A9, SLC31A1, SLC35B1, SLC39A7, SLC4A7, SLC52A2, SLC7A6OS, SLIRP, SMARCA4, SMARCA5, SMARCB1, SMARCD2, SMC1A, SMC3, SMC4, SMC5, SMG5, SMG6, SMS, SMU1, SNAP23, SNAPC2, SNAPC3, SNAPC4, SNAPC5, SNF8, SNRNP200, SNRNP25, SNRNP35, SNRNP40, SNRNP70, SNRPA, SNRPA1, SNRPB, SNRPD1, SNRPD2, SNRPD3, SNRPF, SNU13, SNUPN, SP1, SPATC1L, SPC24, SPC25, SPCS3, SPI1, SPOUT1, SPTSSA, SRBD1, SRCAP, SRF, SRP54, SRP9, SRRM1, SRSF1, SRSF10, SRSF11, SRSF2, SRSF3, SRSF6, SRSF7, SS18L2, SSRP1, STK11, STRADA, STRAP, SUGP1, SUPT16H, SUPT20H, SUPT4H1, SUPT5H, SUPT6H, SUPV3L1, SYMPK, SYS1, TACO1, TADA2B, TADA3, TAF10, TAF5L, TAF6, TAF6L, TANGO6, TBCB, TBCD, TBL3, TCF3, TEFM, TELO2, TEN1, TERT, TEX10, TFAM, TFAP4, TFB1M, TFB2M, TFPT, TFRC, TGFBRAP1, THAP11, THBS3, THG1L, THOC2, THOC3, THOC5, THOC6, TICRR, TIGD5, TIMM10, TIMM13, TIMM23, TIMM29, TIMM44, TIMMDC1, TINF2, TLK2, TM2D2, TMED10, TOE1, TOMM22, TOMM40, TONSL, TOP2A, TOP3A, TOX4, TP53RK, TPI1, TPPP, TPR, TPT1, TRAPPC1, TRAPPC2L, TRAPPC3, TRAPPC5, TRAPPC8, TRIAP1, TRIR, TRMT112, TRMT5, TRMT61A, TRNAU1AP, TRNT1, TRRAP, TRUB2, TSC2, TSC22D4, TSLIG1, TSR1, TSR2, TSR3, TTC1, TTC27, TTC4, TTF1, TTI1, TTI2, TUBA1B, TUBA1C, TUBB, TUBD1, TUBG1, TUBGCP2, TUBGCP3, TUBGCP4, TUBGCP6, TUFM, TUT1, TXN, TXNL4A, TXNL4B, TYMS, U2AF2, U2SURP, UBA1, UBA52, UBAP1, UBAP2L, UBE2D3, UBE2I, UBE2L3, UBE2M, UBL5, UBQLN4, UBR4, UBTF, UFD1, UGDH, UMPS, UNC50, UNCX, UPF1, UQCC1, UQCC3, UQCRC1, UQCRC2, UQCRFS1, UROD, USP10, USP32, USP34, USP36, USP37, USP39, USP5, USP7, UTP11, UTP15, UTP18, UTP20, UTP4, UXT, VARS1, VARS2, VCP, VCPIP1, VEZT, VHL, VIRMA, VMA12, VMA21, VMA22, VMP1, VPS16, VPS18, VPS28, VPS39, VPS72, VPS8, WAPL, WARS1, WARS2, WBP1, WDHD1, WDR1, WDR18, WDR24, WDR25, WDR26, WDR3, WDR33, WDR36, WDR43, WDR48, WDR55, WDR59, WDR7, WDR70, WDR74, WDR75, WDR77, WDR82, WEE1, WNK1, XAB2, XPO4, XRCC2, XRCC3, XRCC6, XRN1, XRN2, YARS2, YBEY, YEATS4, YJU2, YJU2B, YKT6, YPEL5, YRDC, YTHDF2, YWHAE, YWHAZ, ZBTB11, ZBTB35, ZC3H10, ZDHHC11, ZEB2, ZFP36L2, ZFR, ZFX, ZMAT2, ZMYND8, ZNF217, ZNF335, ZNF407, ZNF574, ZNF787, ZNG1A, ZNHIT1, ZNHIT2, ZNHIT3, ZNHIT6, ZPR1, ZRSR2, ZWINT
Column: mmc4.xlsx-Dropout_at_FDR20-OCIAML3

Genes (2050): AAMP, AARS1, AARS2, AASDHPPT, AATF, ABCB7, ABCE1, ABCF1, ABT1, ACACA, ACIN1, ACLY, ACO2, ACTG1, ACTL6A, ACTN4, ACTR10, ACTR1A, ACTR2, ACTR3, ACTR6, ACTR8, ADAT2, ADAT3, ADSL, AFG2A, AFG2B, AFG3L2, AGO2, AGPAT2, AGR2, AHCTF1, AHCY, AHCYL1, AIFM1, AIRIM, AKIRIN2, ALDOA, ALG1, ALG11, ALG13, ALG14, ALG2, ALG6, ALX3, ALYREF, AMD1, AMER1, ANAPC1, ANAPC10, ANAPC11, ANAPC15, ANAPC2, ANAPC4, ANAPC5, ANKFY1, ANKHD1, ANKHD1-EIF4EBP3, ANKIB1, ANKLE2, ANKRD11, ANKRD17, ANP32A, AP1G1, AP2M1, AP2S1, AP3B1, AP3D1, AP3M1, APC, APH1A, AQR, ARCN1, ARF1, ARF6, ARFRP1, ARGLU1, ARHGEF5, ARHGEF7, ARID2, ARID5B, ARIH1, ARL1, ARL2, ARL5B, ARMC10, ARMC5, ARMC7, ARNT, ARPC3, ARPC4, ASCC3, ASH2L, ASNS, ASPM, ATAD2, ATF4, ATG10, ATG12, ATG7, ATG9A, ATIC, ATP13A1, ATP1A1, ATP2A2, ATP2B1, ATP5F1A, ATP5F1B, ATP5F1D, ATP5MF, ATP5MG, ATP5PF, ATP6AP1, ATP6AP2, ATP6V0A1, ATP6V0B, ATP6V0C, ATP6V0D1, ATP6V1A, ATP6V1B2, ATP6V1C1, ATP6V1E1, ATP6V1F, ATP6V1G1, ATP6V1H, ATR, ATRIP, ATRX, ATXN10, ATXN2L, AUP1, AURKA, AURKAIP1, AURKB, B3GNT2, BACC1, BANF1, BANP, BAP1, BAZ1B, BAZ2A, BCAR1, BCAS2, BCCIP, BCS1L, BIRC5, BLOC1S1, BLTP2, BMS1, BNIP1, BOLA3, BOP1, BORCS5, BORCS7, BORCS8, BPTF, BRAT1, BRD4, BRD8, BRF1, BRF2, BSCL2, BTAF1, BUB1, BUB3, BUD13, BUD23, BUD31, BYSL, C18orf21, C19orf25, C19orf53, C1QBP, C8orf33, CABIN1, CACTIN, CAD, CAPZB, CARM1, CARS1, CBX4, CCAR1, CCDC12, CCDC134, CCDC137, CCDC186, CCDC25, CCDC32, CCDC47, CCDC51, CCDC59, CCNA2, CCNB1IP1, CCND1, CCND3, CCNF, CCNH, CCNK, CCT2, CCT3, CCT4, CCT5, CCT6A, CCT7, CCT8, CCZ1B, CDC123, CDC16, CDC20, CDC23, CDC26, CDC27, CDC37, CDC42, CDC45, CDC50A, CDC5L, CDC6, CDC7, CDCA5, CDCA8, CDH1, CDIN1, CDIPT, CDK1, CDK11A, CDK12, CDK5RAP3, CDK6, CDK7, CDK9, CDT1, CEACAM6, CEBPZ, CENATAC, CENPA, CENPE, CENPK, CENPM, CENPN, CENPT, CENPW, CEP192, CEPT1, CERS2, CFAP20, CFAP298, CFL1, CFLAR, CHAD, CHAF1A, CHCHD2, CHCHD4, CHD4, CHD8, CHEK1, CHERP, CHMP2A, CHMP3, CHMP6, CHMP7, CHORDC1, CHP1, CIAO1, CIAO2B, CIAO3, CIAPIN1, CINP, CIT, CKAP5, CLASRP, CLCC1, CLINT1, CLNS1A, CLP1, CLTC, CMPK1, CMTR1, CMTR2, CNOT3, CNOT8, CNOT9, CNPY2, COA5, COASY, COG1, COG3, COG4, COG8, COP1, COPA, COPB1, COPB2, COPE, COPG1, COPS4, COPS5, COPS6, COPS8, COPZ1, COX10, COX11, COX17, COX20, COX6B1, COX6C, COX7B, CPD, CPSF1, CPSF2, CPSF3, CPSF4, CRAMP1, CRCP, CRKL, CRLS1, CRNKL1, CSE1L, CSNK1A1, CSNK2B, CSTF3, CTC1, CTCF, CTDP1, CTNNB1, CTNNBL1, CTPS1, CTU1, CTU2, CUL3, CWC22, CYB5R4, CYCS, CYFIP1, CYRIB, DAD1, DAP3, DARS2, DAZAP1, DBF4, DBR1, DCPS, DCTN2, DCTN3, DCTN4, DCTN5, DCTN6, DDB1, DDOST, DDX1, DDX10, DDX11, DDX18, DDX20, DDX21, DDX23, DDX24, DDX27, DDX28, DDX39B, DDX3X, DDX42, DDX47, DDX49, DDX5, DDX51, DDX54, DDX55, DDX56, DDX59, DDX6, DEPTOR, DERL1, DET1, DGCR8, DHDDS, DHPS, DHX15, DHX16, DHX30, DHX33, DHX36, DHX37, DHX38, DHX8, DHX9, DICER1, DIMT1, DIS3, DKC1, DLD, DMAP1, DMKN, DMXL1, DNAAF10, DNAJA3, DNAJB11, DNAJB6, DNAJC11, DNAJC17, DNAJC2, DNAJC8, DNLZ, DNM2, DNMT1, DNTTIP1, DOHH, DOLK, DONSON, DPAGT1, DPF2, DPH1, DPH2, DPH3, DPH5, DPH6, DPM1, DPM2, DPM3, DPY30, DR1, DROSHA, DTYMK, DUT, DYNC1H1, DYNC1I2, DYNLRB1, E4F1, EAPP, EARS2, EBNA1BP2, ECD, ECT2, EDC4, EEF2, EEFSEC, EFR3A, EFTUD2, EGFR, EHBP1L1, EIF1, EIF1AD, EIF1AX, EIF2AK4, EIF2B1, EIF2B2, EIF2B3, EIF2B4, EIF2B5, EIF2S1, EIF2S3, EIF3A, EIF3B, EIF3C, EIF3CL, EIF3D, EIF3E, EIF3F, EIF3G, EIF3H, EIF3I, EIF3J, EIF3K, EIF3L, EIF3M, EIF4A1, EIF4A3, EIF4E, EIF4ENIF1, EIF4G1, EIF4G2, EIF4H, EIF5, EIF5A, EIF5B, EIF6, EIPR1, ELAC2, ELAVL1, ELF1, ELL, ELMO3, ELOB, ELOC, ELOF1, ELP1, ELP2, ELP3, ELP4, ELP5, ELP6, EMC1, EMC2, EMC3, EMC7, ENO1, ENPP2, ENY2, EP400, EPC1, EPOP, EPRS1, ERAL1, ERBB2, ERCC2, ERCC3, ERH, ESF1, ESPL1, ESS2, ETNK1, ETS2, EWSR1, EXOC3, EXOC5, EXOC8, EXOSC1, EXOSC10, EXOSC2, EXOSC3, EXOSC4, EXOSC5, EXOSC6, EXOSC7, EXOSC8, EXOSC9, EXT1, FAHD2B, FAM222B, FAM50A, FAM86B1, FAM91A1, FARS2, FARSA, FARSB, FASN, FAU, FBL, FBXO11, FBXO28, FBXO5, FBXW11, FBXW7, FCF1, FDPS, FDX2, FDXR, FECH, FEN1, FER1L6, FERMT1, FIG4, FIP1L1, FKBPL, FLII, FLT3LG, FNTA, FNTB, FOXA1, FOXA2, FRYL, FSAF1, FTSJ3, FUBP1, FURIN, FXN, G6PD, GAB1, GABPA, GABPB1, GADD45GIP1, GAK, GAPDH, GAR1, GARRE1, GART, GATA6, GATB, GATC, GBF1, GCN1, GEMIN2, GEMIN4, GEMIN5, GEMIN6, GEMIN7, GEMIN8, GET1, GET3, GET4, GFER, GFM1, GFM2, GFPT1, GGPS1, GID4, GINS1, GINS2, GINS3, GINS4, GLRX3, GLRX5, GMPPB, GMPS, GNA12, GNB1L, GNB2, GNL2, GNL3, GNL3L, GNPNAT1, GOSR2, GPAA1, GPATCH1, GPBP1L1, GPHRA, GPHRB, GPI, GPKOW, GPN1, GPN2, GPN3, GRB2, GRHL2, GRPEL1, GRWD1, GSPT1, GTF2A1, GTF2A2, GTF2B, GTF2E1, GTF2E2, GTF2F1, GTF2F2, GTF2H2C, GTF2H3, GTF2H4, GTF2IRD2B, GTF3A, GTF3C1, GTF3C2, GTF3C3, GTF3C4, GTF3C5, GTPBP4, GTPBP8, GUK1, GXYLT1, H2AC12, H2AC15, H2AC17, H2AC18, H2AC20, H2AC6, H2AC7, H2AZ1, H2BC11, H2BC9, H3C13, H3C14, H4C12, HARS1, HAS2, HAUS1, HAUS2, HAUS3, HAUS4, HAUS5, HAUS6, HAUS7, HAUS8, HCCS, HCFC1, HDAC3, HDAC8, HEATR1, HEATR3, HEMK2, HES1, HGS, HIKESHI, HINFP, HIRA, HJURP, HK2, HMBS, HMGA1, HMGCR, HMGCS1, HNF1B, HNRNPC, HNRNPK, HNRNPL, HNRNPM, HNRNPR, HNRNPU, HNRNPUL1, HS6ST1, HSCB, HSD17B10, HSD17B12, HSD3B7, HSP90AA1, HSP90B1, HSPA13, HSPA14, HSPA5, HSPA8, HSPA9, HSPD1, HSPE1, HTATSF1, HUWE1, HYOU1, HYPK, IARS1, IARS2, IBA57, ICE2, ICMT, ID1, ID2, IDH3A, IFITM3, IGBP1, IGF1R, IGLON5, IK, IL9R, ILF2, ILF3, ILK, IMMT, IMP3, IMP4, INCENP, ING3, INO80, INO80B, INTS10, INTS11, INTS12, INTS15, INTS2, INTS3, INTS4, INTS5, INTS6, INTS7, INTS8, INTS9, IPO11, IPO13, IPO5, IPO7, IPO9, IRGQ, IRS1, ISCA1, ISCA2, ISCU, ISG20L2, ITFG1, ITGAV, ITGB5, JAGN1, JTB, JUP, KANSL1, KANSL2, KANSL3, KARS1, KAT8, KATNB1, KBTBD2, KCMF1, KCTD10, KDM5C, KDM8, KEAP1, KHSRP, KIF11, KIF14, KIF18A, KIF23, KIF4A, KIFBP, KIN, KLF16, KLF5, KLF6, KMT2E, KNTC1, KPNB1, KRR1, KRT86, KTI12, KXD1, LAGE3, LARS1, LARS2, LAS1L, LCMT1, LEMD2, LETM1, LGALS9, LIG3, LIMS1, LIN52, LONP1, LPAR2, LRPPRC, LRR1, LSG1, LSM10, LSM11, LSM12, LSM14A, LSM2, LSM3, LSM4, LSM5, LSM7, LTO1, LTV1, LUC7L3, LYRM4, MAD2L1, MAD2L1BP, MAD2L2, MAEA, MAGOH, MAGT1, MAK16, MANF, MAP2K1, MAPK1, MAPK15, MAPKAP1, MARK2, MARS2, MAT2A, MATR3, MAU2, MAX, MBD3, MBNL1, MBTD1, MBTPS1, MCAT, MCM2, MCM3, MCM3AP, MCM4, MCM5, MCM6, MCM7, MCMBP, MCRS1, MDN1, MED11, MED12, MED14, MED15, MED16, MED17, MED20, MED21, MED22, MED23, MED24, MED27, MED28, MED29, MED30, MED31, MED4, MED6, MED9, MEPCE, MESD, METAP1, METAP2, METTL14, METTL16, METTL17, METTL3, MFAP1, MFN2, MICOS13, MIDEAS, MIOS, MIPEP, MIS12, MIS18A, MIS18BP1, MLST8, MMS19, MMS22L, MNT, MOCS3, MOGS, MON2, MPDU1, MPI, MPZL2, MRE11, MRGBP, MRM2, MRPL10, MRPL11, MRPL12, MRPL14, MRPL17, MRPL18, MRPL19, MRPL2, MRPL20, MRPL21, MRPL22, MRPL23, MRPL24, MRPL27, MRPL28, MRPL32, MRPL34, MRPL35, MRPL36, MRPL37, MRPL38, MRPL39, MRPL4, MRPL41, MRPL43, MRPL44, MRPL45, MRPL46, MRPL47, MRPL49, MRPL51, MRPL52, MRPL53, MRPL54, MRPL55, MRPL57, MRPL58, MRPL9, MRPS11, MRPS12, MRPS14, MRPS15, MRPS16, MRPS17, MRPS18A, MRPS18B, MRPS2, MRPS21, MRPS22, MRPS23, MRPS24, MRPS25, MRPS26, MRPS27, MRPS28, MRPS30, MRPS33, MRPS34, MRPS35, MRPS5, MRPS6, MRPS7, MRPS9, MRTO4, MSL1, MSMO1, MSTO1, MTBP, MTERF4, MTG1, MTG2, MTHFD1, MTIF2, MTOR, MTPAP, MTREX, MTSS1, MTX2, MVD, MVK, MYBBP1A, MYC, MYSM1, NAA10, NAA15, NAA20, NAA30, NAA35, NAA38, NAA50, NAPA, NAPG, NARS1, NARS2, NASP, NAT10, NCAPD2, NCAPG, NCAPG2, NCAPH, NCAPH2, NCBP1, NCBP2, NCKAP1, NCOA2, NCOA4, NCSTN, NDC1, NDC80, NDE1, NDOR1, NDUFAB1, NDUFB9, NEDD1, NEDD8, NELFA, NELFB, NELFCD, NFS1, NGDN, NGRN, NHLRC2, NHP2, NIFK, NIP7, NIPBL, NIPSNAP2, NKAP, NLE1, NMD3, NME6, NMT1, NOB1, NOC2L, NOC4L, NOL10, NOL11, NOL12, NOL6, NOL7, NOL8, NOL9, NOM1, NOP10, NOP16, NOP2, NOP53, NOP56, NOP58, NOP9, NOPCHAP1, NOSIP, NPAT, NPLOC4, NPM1, NPRL2, NR2C2AP, NRBP1, NRDE2, NRF1, NSA2, NSD2, NSF, NSFL1C, NSL1, NSMCE1, NSMCE2, NSMCE3, NSUN4, NTAQ1, NUBP1, NUBP2, NUCLEOLIN, NUDC, NUDCD2, NUDCD3, NUDT21, NUF2, NUFIP1, NUFIP2, NUMA1, NUP133, NUP153, NUP155, NUP160, NUP43, NUP50, NUP62, NUP85, NUP88, NUP93, NUS1, NUTF2, NVL, ODR4, OGDH, OGT, OIP5, OLA1, OPA1, ORC1, ORC3, ORC4, ORC5, ORC6, OSBPL11, OSBPL9, OSGEP, OSTC, OXA1L, PA2G4, PABPC1, PABPN1, PACSIN2, PAFAH1B1, PAICS, PAK1IP1, PAM16, PARS2, PAXBP1, PCBP1, PCBP2, PCID2, PCNA, PCYT1A, PCYT2, PDCD10, PDCD11, PDCD2, PDCD6IP, PDCD7, PDCL, PDCL3, PDE4DIP, PDIA6, PDPK1, PDRG1, PEDS1, PELO, PELP1, PES1, PFAS, PFDN2, PFDN5, PFDN6, PFN1, PGAM1, PGD, PGGT1B, PGK1, PGLS, PGM3, PGS1, PHAX, PHB1, PHB2, PHF12, PHF13, PHF23, PHF5A, PHF8, PHIP, PI4KB, PIAS1, PIGH, PIGK, PIGL, PIGP, PIGS, PIGV, PIGW, PIK3C3, PIK3CA, PIK3R4, PINX1, PISD, PITPNB, PKM, PKMYT1, PKN2, PLEKHM1, PLK1, PLK4, PLRG1, PMF1, PMF1-BGLAP, PMM2, PMPCA, PMPCB, PMVK, PNISR, PNKP, PNN, PNO1, PNPT1, POFUT1, POLA1, POLA2, POLD1, POLD2, POLD3, POLE, POLG, POLG2, POLR1A, POLR1B, POLR1C, POLR1D, POLR1E, POLR1F, POLR1G, POLR1H, POLR2A, POLR2B, POLR2C, POLR2D, POLR2E, POLR2F, POLR2G, POLR2H, POLR2I, POLR2L, POLR3A, POLR3B, POLR3C, POLR3D, POLR3E, POLR3H, POLR3K, POLRMT, POM121C, POP1, POP4, POP5, POP7, POT1, PPA1, PPA2, PPAN, PPARG, PPAT, PPIL1, PPIL2, PPIL4, PPME1, PPP1CA, PPP1CB, PPP1R10, PPP1R11, PPP1R12A, PPP1R15B, PPP1R2, PPP1R7, PPP1R8, PPP2CA, PPP2R1A, PPP2R3C, PPP4C, PPP4R1, PPP4R3A, PPRC1, PPWD1, PQBP1, PRC1, PREB, PRELID1, PRELID3B, PRIM1, PRMT1, PRMT5, PRMT7, PRORP, PRP4K, PRPF19, PRPF31, PRPF38A, PRPF38B, PRPF4, PRPF40A, PRPF6, PRPF8, PRR12, PRR13, PSEN1, PSENEN, PSMA1, PSMA2, PSMA3, PSMA4, PSMA5, PSMA6, PSMA7, PSMB1, PSMB2, PSMB3, PSMB4, PSMB5, PSMB6, PSMB7, PSMC2, PSMC3, PSMC4, PSMC5, PSMC6, PSMD1, PSMD11, PSMD12, PSMD13, PSMD14, PSMD2, PSMD3, PSMD4, PSMD6, PSMD7, PSMD8, PSME3, PSMG3, PSMG4, PSTK, PTAR1, PTBP1, PTCD3, PTDSS1, PTK2, PTMA, PTP4A3, PTPA, PTPMT1, PTPN11, PTPN23, PUF60, PWP1, PWP2, PXN, PYROXD1, QRSL1, RAB10, RAB14, RAB1A, RAB1B, RAB2A, RAB5C, RAB6A, RAB7A, RAB8A, RABGEF1, RABGGTA, RABGGTB, RABIF, RAC1, RACGAP1, RACK1, RAD1, RAD17, RAD21, RAD23A, RAD51, RAD51C, RAD51D, RAD9A, RAE1, RAN, RANBP1, RANBP3, RANGAP1, RAP1B, RAPGEF1, RAPGEFL1, RARG, RARS1, RARS2, RB1CC1, RBBP4, RBBP5, RBBP6, RBBP8, RBFA, RBM10, RBM12, RBM14, RBM17, RBM19, RBM22, RBM25, RBM28, RBM39, RBM4, RBM42, RBM47, RBMX, RBSN, RBX1, RCC1, RCC1L, RCL1, RELA, RER1, RFC2, RFC3, RFC4, RFC5, RFNG, RGP1, RHEB, RHOA, RIC1, RICTOR, RINT1, RIOK1, RIOK2, RMI2, RMP64, RNASEK, RNF20, RNF40, RNGTT, RNMT, RNPC3, ROMO1, ROPN1B, RPA1, RPA2, RPA3, RPAIN, RPAP1, RPE, RPF1, RPF2, RPIA, RPL10A, RPL11, RPL13, RPL13A, RPL14, RPL15, RPL18, RPL18A, RPL19, RPL23, RPL23A, RPL24, RPL26, RPL27, RPL27A, RPL28, RPL3, RPL30, RPL31, RPL35, RPL35A, RPL36, RPL36A, RPL37A, RPL38, RPL4, RPL5, RPL6, RPL7, RPL7A, RPL8, RPLP0, RPLP1, RPLP2, RPN1, RPN2, RPP14, RPP21, RPP30, RPP38, RPS10, RPS11, RPS12, RPS13, RPS14, RPS15, RPS15A, RPS16, RPS18, RPS19, RPS19BP1, RPS2, RPS20, RPS21, RPS23, RPS24, RPS29, RPS3, RPS4X, RPS5, RPS6, RPS7, RPS8, RPS9, RPSA, RPTOR, RPUSD4, RRAGC, RRM1, RRM2, RRN3, RRP1, RRP12, RRP15, RRP7A, RRP9, RRS1, RSAD1, RSBN1L, RSL1D1, RTCB, RTEL1, RTF2, RUVBL1, RUVBL2, RXRA, SACK1A, SACK1E, SACM1L, SAE1, SAFB, SAMD12, SAMD4B, SAMM50, SAP18, SAP30BP, SARS2, SART3, SASS6, SBDS, SBNO1, SBNO2, SCAF1, SCAF4, SCAP, SCD, SCFD1, SCO2, SDAD1, SDE2, SDHC, SEC13, SEC14L1, SEC61A1, SEC61B, SEC63, SEH1L, SELENOI, SELENOK, SELENOT, SENP6, SEPHS1, SEPSECS, SERBP1, SETD1A, SETD2, SF1, SF3A1, SF3A2, SF3A3, SF3B1, SF3B2, SF3B3, SF3B4, SF3B5, SF3B6, SFPQ, SFSWAP, SGO1, SHC1, SHQ1, SIGLEC11, SIN3A, SINHCAF, SKA3, SKIC8, SKP1, SKP2, SLC1A5, SLC20A1, SLC25A26, SLC25A28, SLC25A3, SLC2A1, SLC33A1, SLC35A2, SLC35B1, SLC38A2, SLC39A7, SLC45A4, SLC7A6OS, SLIRP, SLU7, SMARCA5, SMC1A, SMC2, SMC3, SMC4, SMC5, SMC6, SMG5, SMG6, SMG7, SMG8, SMNDC1, SMPD4, SMS, SMU1, SNAP23, SNAPC1, SNAPC2, SNAPC3, SNAPC4, SNAPC5, SNAPIN, SNF8, SNRNP200, SNRNP25, SNRNP27, SNRNP35, SNRNP40, SNRNP70, SNRPA, SNRPA1, SNRPB, SNRPB2, SNRPC, SNRPD1, SNRPD2, SNRPD3, SNRPF, SNTB1, SNU13, SNUPN, SNW1, SOD1, SOD2, SON, SOWAHC, SOX9, SPAG5, SPAG9, SPC24, SPC25, SPCS3, SPDL1, SPECC1L, SPOUT1, SPRTN, SPTLC2, SPTSSA, SQLE, SRBD1, SRC, SRCAP, SRCIN1, SREBF1, SREK1, SRFBP1, SRP14, SRP19, SRP54, SRP68, SRP72, SRP9, SRPRB, SRRD, SRRM1, SRSF1, SRSF10, SRSF11, SRSF2, SRSF3, SRSF6, SRSF7, SS18L2, SSB, SSBP1, SSR2, SSR3, SSR4, SSRP1, SSU72, ST3GAL1, STAG1, STARD10, STIP1, STK40, STN1, STRAP, STT3A, STT3B, STX18, STX4, STX5, STXBP3, SUGP1, SUMO2, SUPT16H, SUPT3H, SUPT4H1, SUPT5H, SUPT6H, SUPV3L1, SURF6, SUZ12, SYMPK, SYNCRIP, SYS1, SYT15, SYVN1, TADA2A, TADA3, TAF10, TAF1A, TAF1B, TAF1C, TAF6, TAF8, TAMM41, TANGO6, TARDBP, TARS1, TARS2, TAX1BP1, TBC1D10B, TBC1D22B, TBCB, TBCD, TBL3, TBP, TCF7L2, TCP1, TEDC1, TEDC2, TEFM, TELO2, TEN1, TERF1, TEX10, TFAM, TFB1M, TFB2M, TFDP1, TFIP11, TFRC, TGFBRAP1, TGIF1, THAP1, THAP7, THG1L, THOC1, THOC2, THOC3, THOC5, THRAP3, TICRR, TIMELESS, TIMM10, TIMM13, TIMM22, TIMM23, TIMM29, TIMM44, TIMM50, TIMM9, TINF2, TIPIN, TKT, TLCD1, TLK2, TMA16, TMED10, TMED2, TMEM131, TMEM164, TMEM208, TMEM258, TNNT1, TNPO3, TNRC18, TOE1, TOMM20, TOMM22, TOMM40, TONSL, TOP2A, TOP3A, TOPBP1, TOX4, TP53, TP53RK, TPI1, TPR, TPRKB, TPT1, TRA2B, TRAPPC1, TRAPPC11, TRAPPC2, TRAPPC2L, TRAPPC3, TRAPPC4, TRAPPC5, TRAPPC8, TRAPPC9, TRIAP1, TRIB1, TRIM37, TRMT10C, TRMT112, TRMT5, TRMT6, TRMT61A, TRNAU1AP, TRNT1, TRRAP, TRUB2, TSC22D2, TSEN2, TSEN34, TSEN54, TSFM, TSG101, TSLIG1, TSPAN13, TSR1, TSR2, TTC1, TTC27, TTC4, TTC7A, TTF1, TTF2, TTI1, TTI2, TUBA1B, TUBA1C, TUBB, TUBB4B, TUBD1, TUBE1, TUBG1, TUBGCP2, TUBGCP3, TUBGCP4, TUBGCP6, TUFM, TUT1, TXN, TXNL4A, TXNL4B, TXNRD1, TYMS, U2AF1, U2AF2, U2SURP, UAP1, UBA1, UBA2, UBA3, UBA5, UBA52, UBA6, UBAP1, UBAP2L, UBB, UBE2A, UBE2C, UBE2G2, UBE2H, UBE2I, UBE2J2, UBE2L3, UBE2M, UBE2N, UBE2S, UBE2Z, UBE3D, UBL5, UBR4, UBTF, UFC1, UFD1, UFL1, UFSP2, UNC119, UNC45A, UNC50, UPF1, UPF2, UPK3BL1, UQCRC1, UQCRFS1, UQCRH, URB1, URB2, URI1, URM1, UROD, USE1, USP32, USP34, USP36, USP37, USP39, USP5, USP7, USPL1, UTP11, UTP15, UTP18, UTP20, UTP23, UTP25, UTP4, UTP6, UXS1, UXT, VARS1, VARS2, VASP, VBP1, VCL, VCP, VDAC1, VEZF1, VEZT, VHL, VIRMA, VMA12, VMA21, VMA22, VMP1, VPS13D, VPS16, VPS18, VPS25, VPS26A, VPS28, VPS33A, VPS35, VPS39, VPS41, VPS45, VPS51, VPS52, VPS53, VPS54, VPS72, VPS8, VRK1, VTI1A, WARS1, WARS2, WASF2, WASHC5, WBP1, WBP11, WBP4, WDR12, WDR18, WDR24, WDR25, WDR26, WDR3, WDR33, WDR36, WDR43, WDR55, WDR59, WDR7, WDR70, WDR73, WDR74, WDR75, WDR77, WDR82, WDR83, WEE1, WNK1, WRAP53, WTAP, XAB2, XPO1, XPO5, XRCC2, XRCC3, XRCC5, XRCC6, XRN1, XRN2, XYLT2, YAE1, YAP1, YARS1, YARS2, YBEY, YEATS4, YJU2, YKT6, YPEL5, YRDC, YWHAZ, YY1, ZBTB11, ZBTB17, ZBTB2, ZBTB35, ZBTB48, ZBTB7A, ZC3H10, ZC3H8, ZCCHC7, ZCCHC9, ZDHHC8, ZFAT, ZFP36L1, ZFP91, ZFR, ZFX, ZMAT2, ZMAT5, ZMYND11, ZMYND8, ZNF148, ZNF207, ZNF236, ZNF335, ZNF407, ZNF572, ZNF574, ZNF707, ZNG1A, ZNHIT1, ZNHIT2, ZNHIT3, ZPR1, ZRSR2, ZSWIM8, ZWINT, ZZZ3
Column: mmc4.xlsx-Dropout_at_FDR20-HT29

Paper: PMC5081405 (part 5 of 6)
